Paper: PMC7924905
Source: Rummagene, which extracts columns of genes from supplementary tables. Genes are given as human symbols even where the study used another organism, and not in the table's order.

Column: v1.xml-Table_4-Target_genes
Genes (6): FGF2, FGF5, FGF9, FOXE1, MSX1, TRAF6
